Paper: PMC6582306 (part 3 of 3)
Source: Rummagene, which extracts columns of genes from supplementary tables. Genes are given as human symbols even where the study used another organism, and not in the table's order.

Column: Supplemental_Material3.xlsx-Module_genes-greenyellow
Genes (510): CALCR, TLCD4, DLG1, KCNC2, RAB27B, AHI1, MBNL1, SKAP2, BTBD3, FAM180A, CNKSR2, KCNH1, MNDA, FPR3, VPS13A, RPS6KA3, FRRS1L, TMX4, RBM11, STRIP2, DLGAP2, ARFGEF2, AKAP6, RGS7BP, OR5K1, NECAB1, CALM1, PPP2R2C, TFRC, MYOF, SYNJ1, CSF2RB, PROX1, CREG2, PPP3R1, ANKRD34C, GPR158, OR2T4, ERLEC1, ITGAM, SORL1, CCDC68, DPP8, ANO5, RSPO2, ATP6V1C1, LIG4, CIMAP2, GDA, HCN1, CNNM1, FCGR3A, ESR1, RASSF5, CYP3A7, FGFR1OP2, WDR64, UHMK1, DDHD2, RALB, TDRD5, TSPYL1, GABRA4, ENPP4, GLS, RAD51AP2, ENTPD5, CLOCK, FCGR2A, CMTM4, SNX9, MET, PRNP, GNGT2, AGBL1, GABRB1, JADE2, STAMBPL1, SVOP, HTR4, PTGER3, NLK, LRRC8C, TAF4B, LPCAT2, TM7SF3, NAPEPLD, GLRB, LACC1, RASGRP1, PLS1, ZNF804B, MAP2K1, RGPD5, SEMA3D, CNTD1, PWWP3B, PCSK1, ADAM23, CDKL5, GCC2, PPM1H, SBDS, ALDH5A1, SYT1, ATP2B1, PDCD1LG2, PIK3R1, RCSD1, SIGLEC10, GATA6, ARHGEF9, NMT1, BAAT, RGPD3, THRB, CABP5, THEMIS, PREPL, CYLD, NR1D2, RGS4, KCNMA1, PLEKHB2, IQUB, TTC39B, DGKE, STXBP5, ARHGAP25, CFAP126, ADAM22, CADPS2, RBMS1, EIF5A2, RGS7, ILRUN, ACSL3, SCN1A, ARL1, RNF6, FRK, EGR3, SSX2IP, MKX, MEF2D, RAB11FIP1, HPSE, ATRNL1, FMN1, NFATC2, RAG2, CLEC9A, KBTBD3, ADAM9, RXFP1, MAB21L3, TFCP2L1, SORT1, TRHDE, NAPG, CREBL2, CLIP4, MAL2, SOST, P2RY12, SGMS1, NETO1, RASGRF2, SAMSN1, GLT1D1, MAPK9, YWHAH, DGKB, SAMD12, LIPH, MAN1A1, MTRR, ATL1, PTPRC, ZDBF2, RYR2, CYP7B1, CDYL2, AAK1, PIEZO2, ANKRD33B, LRRC8B, RNF170, MCF2, FAM133A, PPARGC1B, KITLG, CDK14, B4GALT6, SV2C, SLC39A10, FREM3, ASB18, SCN2A, PTGS1, MBNL2, USH2A, CDC42SE2, IL31RA, OR2M4, IPCEF1, MICU3, OGFRL1, SGTB, RIMS2, RSPH3, TPH2, ERO1B, RLIG1, LNPEP, RAB3GAP1, SGCZ, HCCS, EPHA6, ARL6, MPP7, RORA, MRTFB, PLEKHA1, OR2T10, KCNB1, LAPTM5, KLHDC7A, DSC1, ZMAT4, RAB3C, ITSN2, TAFA2, PHYHIP, SUCLA2, TSHZ2, ANO3, SLC6A17, NR3C1, OLFM3, CYCS, DNAJC28, PIP4K2C, WASL, SLC25A12, CAMK2D, PPP1R12B, KCNV1, EFR3A, BTBD8, CACNB4, FYB1, ESRRG, HTR2A, KICS2, USP45, MYOCD, ARAP2, SELENOT, PCGF5, ILDR2, MOAP1, CLUL1, PCDH7, EPHA4, SIGLEC8, SLC4A10, TLR8, GCNT4, CTSS, ACVR1C, RALBP1, OLR1, ST8SIA6, GAS7, TLR6, DRP2, LRRK2, EPS15, ATP2A2, MED12L, GASK1B, PLCB1, OSBPL3, NAP1L2, ZMAT3, TLL1, SYDE2, ACADSB, LMBRD1, ATP2B2, PCDH9, KCNH5, CCNY, ATXN1, PRKAG2, NCEH1, TMEM87B, SPRED1, CARD6, PHACTR2, TTLL7, EVI2B, ADAM28, MAP7D2, TPMT, SLC2A13, RAPGEF5, GPR155, GCLC, SGIP1, DAPP1, KCNS2, XK, PRKCB, P2RY13, RNF186, KIAA1671, GRIA4, JCAD, IL6ST, IDH3A, PFKFB2, FFAR2, HDHD2, GABRA2, CHIC1, HTR2C, NDFIP2, PPARGC1A, GSKIP, ARFGEF3, CD200R1, ITGAV, PDE7B, KSR2, KCNA1, AAGAB, NAPB, SNX10, SLC25A40, PPP3CA, HSD17B12, GRIN2A, TSLIG3A, USP53, NCAM2, DZIP3, VAMP7, DGKH, STEAP2, SMAP2, VAPB, PAK1, DNAJC27, DCAF6, CAP2, PLCXD3, EEIG2, NALCN, QRFPR, PRKAR1A, FBXO47, COQ10B, MGAT4A, IL13RA1, DISC1, SCN3B, BRMS1L, LUZP1, DIRAS2, TLK1, LZTFL1, AKAP5, DNAL1, SLMAP, NDUFS1, PURB, OXR1, TACC1, REPS2, CDS1, ARHGAP26, HOOK1, NIBAN1, ATP6V1B2, ZNF483, HOMER1, CHM, TFEC, ATP2B4, PIK3CG, BSN, ATP6V0A1, ARL8B, NSF, EMB, CAMK4, GPR34, LILRA1, UNC5C, DOCK2, FBXO40, ELL2, MAP2K4, SLFN11, GABRB2, GABRG2, EXPH5, LPP, MIGA1, SLFN5, RTN3, ICMT, OTUD7A, HTR1F, DIPK1A, TNFSF4, SV2B, CD84, GLRA3, BLZF1, MCFD2, SCN8A, ACER3, CALCRL, NRXN3, KCNA2, ZDHHC21, KCNA4, KCTD16, ENPP5, NIPAL2, SLAMF7, GABRA1, ANKRD34B, SLC3A1, KLF9, SH3BGRL2, KRT222, PDP1, KCNJ3, MAPK1, PTPN3, GAPT, STK39, SLC22A15, TDRD9, MAPK10, GALNT17, DNAJB14, FAM47C, PNMA2, ATP1A1, LRRK1, SLC7A14, TPD52, CD86, ITPR1, FBXO34, TDRD1, ST8SIA3, VWDE, NCOA7, TPK1, ACSM4, FYRD1, MRC1, STS, DLGAP1, MSR1, STXBP6, SLC24A2, BMAL1, LMTK2, RAD9B, SH3RF1, TC2N, STXBP5L, IRAK3, SAMD9, SYT10, GLIPR1, MEF2A, HS6ST3, ZNF648, ELAPOR2, SERINC3, CADM2, PDK3, GPR101, STARD13, DNAH8, C3AR1, CMKLR1, HAVCR2, TMEM50B, NPSR1, PPP2R5A, AK5, FGL2, USP12, CERKL, OR2L13, PRUNE2, PEX5L, OR52D1, GUCY1B1, DTWD2, TLR10
